Gene lists read by software from the paper's tables and supplementary files (Rummagene). Names were converted to human gene symbols, whatever the organism studied; row order is not kept.

Genes (16): RPS13 RPS15 RPS16 RPS17 RPS18 RPS19 RPS20 RPS21 RPS23 RPS24 RPS25 RPS26 RPS27 RPS28 RPS29 RPS5
Column: BDI-27-96-s001.docx-0-S1

Paper: PMC11950716
